Gene lists read by software from the paper's tables and supplementary files (Rummagene). Names were converted to human gene symbols, whatever the organism studied; row order is not kept.

Genes (10): ICAM1, CD44, CD34, ALCAM, PECAM1, THY1, PTPRC, CD14, NT5E, MCAM
Column: scrt442.pdf-3-Marker

Paper: PMC4055160
